Gene lists read by software from the paper's tables and supplementary files (Rummagene). Names were converted to human gene symbols, whatever the organism studied; row order is not kept.

Genes (14): EGFR, FGFR3, FGF2, FGF1, ESR2, ESR1, FGFR2, EGF, SNAI1, ERBB2, GRB7, SGSM2, CDH1, CDH2
Column: kcam-13-01-1568139-s001.docx-1-Gene
Caption: Supplemental Material

Genes (11): RB1, BRCA1, CTNNB1, KRAS, SRC, BRAF, MKI67, BRCA2, TWIST1, HRAS, TP53
Column: kcam-13-01-1568139-s001.docx-1-Gene_1
Caption: Supplemental Material

Paper: PMC6527379
